Paper: PMC11232437
Gene lists read by software from the paper's tables and supplementary files (Rummagene). Names were converted to human gene symbols, whatever the organism studied; row order is not kept.

Column: v319.xml-Table_2-1Gene
Genes (15): KCNAB1 KCNAB2 AKR1D1 AKR1C2 KCNAB3 AKR1C4 AKR1B10 AKR1B15 AKR1E2 AKR1C3 AKR1C1 AKR1A1 AKR1B1 AKR7A3 AKR7A2
